Source: Rummagene, which extracts columns of genes from supplementary tables. Genes are given as human symbols even where the study used another organism, and not in the table's order.

Genes (8): PAX8 PGAP3 ERBB2 TCF19 VWA7 COL11A2 SKIC2 IKZF3
Column: v1.xml-Table_1-Gene

Genes (9): VWA7 ERBB2 COL11A2 PAX8 PGAP3 TCF19 NFKBIL1 IKZF3 SKIC2
Column: v1.xml-Table_3-Gene

Paper: PMC13546070
